Paper: PMC12830896 (part 4 of 6)
Gene lists read by software from the paper's tables and supplementary files (Rummagene). Names were converted to human gene symbols, whatever the organism studied; row order is not kept.

Column: 41467_2025_67635_MOESM7_ESM.xlsx-Supplementary_Figure_5D-gene
Genes (1238): CANX DUSP8 ACTR1A CLDN3 PPIA YWHAH PRXL2A NDUFB8 RUSC1 CELSR2 LRPPRC ANP32E TSN SQLE SMPDL3A TCAF1 AIP ARPC5L LASP1 XBP1 CCP110 PSMA7 GLYCTK CTNNA1 TCEAL8 ATP6V1F SLC22A5 PAM SNRPF DAPK3 RDH11 RWDD1 ZNF629 RPS24 RAMP2 DAXX RPL10 CD24 CTSZ CYB5R3 MIDN PPP1R2 THAP6 ZBTB10 ERP29 FYTTD1 NGRN SATB1 AUP1 PIK3R4 TMEM258 REEP1 WASHC4 ISOC1 NDRG1 MEI4 AMPD2 PWP1 CBLN1 CHEK2 TUBGCP3 SRSF8 RUVBL1 MORN4 DYNC1LI1 GAS2L3 SNCA SPINK1 ATP5MC3 SLC35B1 USP18 CHTOP POLI BACE1 PPP1R1A EIF3E MAFB UQCRH SSRP1 CALM1 WDR54 ACLY DCTN3 CSNK2B LBR C2orf15 DUSP23 RAB5B DCTN2 NDUFB3 GPBAR1 PDIA6 NACA ASNSD1 PAFAH1B2 ATF4 RND2 RPL15 JUND DCHS1 GUCY1A2 TSSC4 ZNF768 PDXP RPL41 ZNF780B HDAC2 ELAC1 CBX6 NDFIP2 KATNAL1 SET R3HDM4 ERO1B SLC35H1 PPDPF TGOLN2 CSDE1 FOS TRAPPC5 CHMP5 YTHDF3 RAB26 SPIN3 PSMB1 TUBA4A TRNP1 SMARCE1 PFDN1 MT-ATP6 DBI RNF7 SLC33A2 PPP1R14B EAF1 DNAJB5 NME2 ZNF282 TBCB IP6K2 ISL1 TUBB B2M PPP2R1A RPL13 DHX57 PSMB6 TMA7 C6orf120 GDI1 SCG5 UBXN7 SLC22A17 MKKS UGP2 CYP51A1 TMEM50A C1QBP PSMD3 B4GALT3 OSBPL2 BCL7C ATP5MG NICOL1 GEMIN2 ADAMTS5 KCNH1 EMD MT-ATP8 ANKRD13B HSP90AA1 DAZAP1 EXOSC1 STMP1 TMEM242 FAM131B GDF15 HINT3 CLIC1 CHMP3 BTBD17 RTRAF CACFD1 VCAN LTAP1 EEF1E1 H3-3B CLU RAD23A IL17RA SYT16 GLUL FBXO7 CRELD1 DERL2 HSP90AB1 BCLAF1 FOSB KPNA2 BRK1 HSPA5 TAGLN2 KCTD16 TPM3 TIMM10 APOC1 RPLP2 GSR CUL4B INPP1 OTUB1 P4HA2 RPL13A TBCC SH3BGRL3 TCTA EIF2S1 RBBP6 BEX4 ATIC ELOVL4 RNF8 P3H1 RPS17 LYSMD2 MRPL43 METTL13 ATF7 ZNF703 EMC8 TMEM165 ATP2C2 CISD3 SPAG7 ANAPC16 F10 CCDC28B UBE4A MAPRE3 GNG3 KRI1 CDKN1C MZT2B INPP5F TUSC2 LYSET HEPACAM2 YIF1A OST4 ARPIN ENTREP3 UBL5 CD164 ATP5MK SDC3 TM2D2 UBQLN2 ZNF646 TUBB2B FAM3C TIMM8B GLB1 PSMA4 UQCC3 PYGO2 RPS27L RAP2C SELENOM MAL2 GOLGA2 LMAN1 NKX6-1 PLEKHA3 EMC10 RPS9 TASOR RPS28 ETFDH FGD3 HNF1A H2AJ THAP5 SNRNP35 ARHGEF3 NDUFA7 ZFPL1 VCP RTN4RL2 TUBA1A UBB APRT RITA1 SEC61B SLC16A12 CD320 NOS1AP ZC3H12B RPL37 MSI2 ACVR1C PFN1 MAGED1 MAIP1 AGT EDF1 CLTC PAIP1 ATP5MC2 NEDD8 PEX39 TSPYL4 CYB5R1 IER3IP1 NEXMIF ZNF593 PRDX5 PPP1R15B HNRNPA0 MGAT4B DNAJA3 SOX12 PUF60 TXNRD3 TMEM115 AKAP11 HSPD1 MAGED2 SBDS PFDN5 PICK1 SAMSN1 CMTR2 JUP RPL18A STBD1 AGL WDR73 BTF3 GRINA GADD45GIP1 SGCD PRSS22 RIC3 PURA RABAC1 MARVELD2 DNAJB11 CHRAC1 MALL WDR13 NPC2 KLHL2 AGPAT1 SYP TMCO1 RPL4 SEC11A EIF1AX AKIRIN1 RTL8A NRSN2 MIEN1 LRRC23 AP1S1 STMN2 MCRS1 GNAI2 TPT1 RPL18 ATP5F1D OARD1 HINT1 SVIP SRRD ITPRID2 NUDT16 ADA2 AP2S1 BEX3 UBE2D3 GLDN VARS1 GOLGA7 EEF2 RPSA OPCML IRF2BPL MAP1LC3A TMBIM4 PRKAR1A TMOD2 POLR2G FGGY FASTK WDHD1 STX2 PARM1 EMP2 RBBP7 ATP6V1G1 SF1 TIPRL EIF4A2 YIPF3 RSPH1 MRPL52 SPATC1L ROBO1 H1-10 ZDHHC4 KLHL21 FAAP20 RTN4 USF2 FAM13C PTGES3 FGF12 LIPA RPL30 RNF181 FIBP MINDY2 FAM131C GAMT RPS4Y1 MED7 DNAJA1 GCK NIPA1 GAPDH HOPX HLA-B DUSP1 TBC1D9B APEH MYL6B ARFIP2 MLF1 TTC14 KRCC1 EMC7 CPT2 ERBB3 AK6 KDELR1 FAM174A PNMA1 REC8 MEAK7 LMO1 PPIL4 NDUFB7 CSTB MLF2 SARAF SEZ6L2 ABCC8 ARF5 EIF4H DMAC2L ZDHHC14 PTPRN ATP6V0B RASSF6 HIF1AN OXA1L TMEM106B LSM7 CNNM4 NUDT9 XKR8 LACC1 AURKAIP1 ALG2 NME3 TRAPPC2L TOR3A PTPN11 YWHAB INTS11 LIG4 YBX1 TECR TTR WASHC3 PPP4C AAMP ENGASE EIF1 INTS3 RCHY1 DDX3X SPRTN NR3C1 ANKLE2 VGF RPS29 PSAP GLRX CDV3 UPK2 INSIG1 DDX24 CMC4 C2CD4A SRD5A3 WHR1 PLEKHB2 ATP2A2 PSMC5 BRMS1 PHLDA1 EIF2B2 ZNF146 DOK4 UQCRB DPEP1 DEDD2 RPS23 CAMK2N1 SLC38A2 NDUFA11 H2BC5 TSPYL1 PPP2CA USP37 TRIM11 EIF4A1 TAF11 ATG13 CALY RAB4B EGFL7 SLC30A8 PURG MRPL20 SLC75A1 C1orf122 MTMR3 FBLL1 KRT18 NUDT3 AASDHPPT PGLS ORMDL3 RPS6KA1 ARSL RMND5A PCSK1N COX6C NEFL H2AC25 HMGN1 SLC33A1 ADAR RPS3 BLOC1S6 RPL29 MSMO1 SERPINB6 RPL21 B4GALT4 ZCCHC3 GCA CDKN2D SFT2D2 SCAND1 DLL4 RPL27A MRPL49 RPS6KB2 RPL23A BSCL2 ATP6V0C TPI1 CD59 NUDT16L1 RSL1D1 PABPN1 CDO1 SHKBP1 AK3 QPCT PRMT1 DYNLT3 TAF5 PPP1CB ATP7A PCBP1 ATXN7L3B ATP5IF1 GNG5 PAK2 HSP90B1 TENM2 MRPS17 RPS16 BOD1L1 NEURL1B SMIM41 GADD45G ITGB5 NAA60 SLC17A6 JPT1 SERINC1 PRODH2 TOMM7 PRUNE2 TPGS1 SCRN1 RNF20 TMEM183A KPTN PIN1 DSTN ERBB2 CLPP COX5B TESC CDH8 TADA2B SLC39A5 TMEM176B GNAS MXD4 INSIG2 NDUFA1 ALDH9A1 CTDSP2 RAB3GAP2 MT-ND2 SPCS1 RBM4 SULT4A1 UBC KCTD2 RARA SCD MT-CO3 THOC7 MRPS18B NME4 PTOV1 NDUFA6 SEC22B COX7C FLOT1 MPC1 PGD LRATD1 DTX3L SSH3 CAND2 RPA2 CDHR2 VAMP2 MIF ARCN1 CITED2 C5orf24 SPCS2 COPE H3-3A NONO PSD3 CTXN1 UAP1 AKIP1 MT-ND4L PKM CCT4 M6PR SURF4 EEF1G LIPC BBLN SPOCK2 TAGLN3 DENND2B KIF2A DHRS4L2 EIF3F UROS RAB25 IER5L COA3 GPC3 TMTC2 ATP6AP2 AP2M1 RBMX2 CUTA PSMD12 SPCS3 KIAA1191 PTMS STMN3 SV2B TTC9C MMP11 UBXN1 ECH1 HLTF NUP54 SCAND3 CHM KRT8 RNF167 SLC25A53 CD81 NINJ1 FNDC5 REEP2 EBF1 SDC2 MRPL57 PRPF40A NEUROD1 TGFB2 RAB11B AP1G2 ACAA2 LSM4 COMMD2 CEBPB MED22 CFL1 ZFAND6 NDUFA13 TSHZ1 IDH3A GAL3ST1 DAAM1 BSG PABIR2 SELENOP TMEM33 RAD21 EEF1A1 CIPC POLR2L PPP4R4 GALT ZBTB18 F8A1 SAP18 IER2 SLC39A6 ATP6AP1 CELF5 DEK GRK2 CDK5R2 CCT2 MRPL50 ASH2L MEX3C SIGMAR1 CHEK1 TMED10 CAPNS1 SF3A2 BUB3 GNL1 TRMT10C SPSB2 HMGCS1 GOLT1A C1QL1 WASF3 FOXA2 SCOC GNB2 RTL8C ACADSB REX1BD STIP1 SUPT4H1 CCSER1 PORCN SCG2 PCDH20 RPL3 NPTX2 COX8A RPL35A SLC12A7 ISCU CCDC32 TOMM6 ZFAND2B BPHL HNRNPDL IRF2BP2 ERLN SPATA6L TMEM147 LDOC1 MCTP1 SNU13 RFK ABCE1 FAU TTC5 CDRT4 TMEM187 TM7SF2 RNH1 KLHL12 ACTR3 ATP5F1E FDFT1 DENND2D C12orf57 EDARADD GTF2A2 SLC25A12 DYNLL1 POLD4 DIRAS1 RPL36AL DLX5 ARL6IP5 ZBTB11 YIPF6 NDN BRD2 RPL39 NRBF2 GIPC1 SEC16A CFAP97 CXXC1 MPP7 GALNT4 INS RPL8 MT-CO1 IKBIP PDX1 INSM1 CIRBP PCDH7 ARPC5 NAXE GIN1 SHISA5 ANP32A MTCH1 PFDN6 HSPH1 CPE RPS18 DNAJC15 B3GNT2 TMSB10 MPC2 ZDHHC16 NDUFB1 ATP5PD CLDN7 MYT1 PROX1 MICOS10 CCT3 MIGA1 MDK TMSB4X GNAT3 SMIM13 PPHLN1 SMIM19 SPATA2 ATRAID MIMS2 ABHD8 COPS9 SERBP1 USP7 FBXW8 CCT5 CWC25 LRFN2 NNAT ARL6IP1 SCGN RPL22 MRFAP1 CMTM6 RRAGA RPS13 RPS3A C1orf210 PSENEN DAZAP2 TRAPPC1 DSC2 IFI6 PDP1 RPS5 SNX7 SPINT2 PDIA3 EEF1B2 TMEM87A TLE5 ATPAF2 COA4 HSPA8 CHRNA3 HPCA H2AZ2 STK25 JUN DCX RPL19 NOP10 RPL12 MAPK3 TUBGCP5 HYAL2 PCBP4 MRFAP1L1 PRPF38B RPL32 DHRS2 SRP54 STX4 SDF2L1 TXN CD36 SELENOH EIF1B SRP14 SLC16A1 BCLAF3 CLPB RBM8A MRPL41 LAS1L RPL27 RPL5 ADCY8 NAA20 LRIG2 CDK2AP1 BOC TSPAN1 HNRNPA1 SPOUT1 RPL24 CCDC107 SON TMCC3 PIK3C2A CNOT6L ING4 TNFAIP1 STARD10 STARD7 CALB2 FAM171B SNX18 MSL2 ABHD17A FSCN1 PDLIM4 STOML2 RAB13 TALDO1 MARCKSL1 NAGLU LAMTOR4 UCHL1 OSTF1 MECP2 QPRT PTGR3 MMP24OS PELO SERINC3 PRDX2 DSP HES4 ONECUT2 RBX1 LYPLA2 CCNL2 PPM1F ATP5MC1 MFSD1 PHB2 NUDCD1 SMIM30 SEC61G MYG1 LAMTOR2 IDS VAMP3 MANEAL KIFC2 RAB11FIP1 RRAGC SRPRA ZBED1 ACTL6B TMEM167A ZNF664 RPL36 C12orf76 SLC35F5 PSMA2 LAPTM4A SSU72 SLC39A7 CASD1 APLP1 RHBDD3 HLA-DQB1 ABLIM1 ROBO2 MPHOSPH10 GNA11 SF3B6 AHCYL1 EIF3A TRAM1 SGCB OTULINL PPM1H RPL7A MPZL1 SLC25A3 MT-CYB DCAF13 GABARAP ZMPSTE24 RBBP4 SIN3B COX15 GLCE C8orf88 RPL28 GUK1 PSMD13 RBFOX3 CCT6A CNPPD1 RAB14 PNP MRPL51 SHQ1 BRI3BP SELENOW LAMB2 ANGEL1 RPL9 ZFTRAF1 PCBP2 FTL COX17 MZF1 DDX21 C22orf42 TSTD1 MAPRE1 MARCKS CDC42 ERCC3 TST VMA21 RPS19 ATP5ME PDHB C11orf68 GAP43 BRSK2 CACUL1 C11orf71 ARRDC4 PBLD SF3B5 SKIC8 POLR2C AXIN1 MYL12B BCKDK ZNF214 PHAX RAB3B LRRC59 RBM12B CADM1 DYNLRB1 HSDL1 ELOB SUSD4 GPX4 ALDH4A1 EGR1 GSPT1 TMEM196 CHMP4A KTI12 PSMB5 TOMM34 RPRML ATG3 TLR5 NKX2-2 SELENOI SF3B1 MDP1 TNKS2 SDF2 FBRS HSPA1A CHMP7 METRN PTP4A2 ZNF473 ATG12 ALG8 PLAAT3 SNX5 TATDN3 LAMTOR3 TUBG2 PRDX1 ATP5PB FKBP1B SNRPE TMEM41A DDOST SLC71A1 CELSR3 CARD10 BRD3 PARK7 ORMDL1 SPRED1 ACTB APH1A LSM1 PGAP6 TUG1 TENT5C EI24 CNIH2 HCN1 ZNF322 SYT5 ACTG1 MAP1LC3B VWA5A ZNF429 EBAG9 MANF RCN1 MYDGF CEP170B HINT2 RPS12 NDUFB11 SAMD9 TMEM9 BTBD3 RAB35 TMEM69 OCIAD2 CHGB SIM1 EID1 RAB29 RPL11 SNRNP200 SCG3 FARSB RPS2 TRMO PLIN2 DRC10 USP11 RAC1 U2SURP TMEM145 TAMALIN PGRMC1 TP53RK NCOA4 PSMD7 ZNF580 ADPGK ZBTB33 GNG10 TOR1A SLC39A10 CHST9 BZW1 PLP2 ARHGDIA SERF2 RUNDC3A SOBP RTL5 B4GAT1 MXRA7 SEC23B ARPP19 PRRC1 CCDC6 KIDINS220 RACK1 IFRD2 UFM1 CPAP NT5C3B ATP13A1 NAGK UCP2 BEX1 TMED3 HIC2 RNASEK PERP ERO1A H1-0 TDP2 DLK1 MIB2 EPHX1 KRTCAP3 SLC25A5 MPST MRPL58 MAP3K9 TRIM28

Column: 41467_2025_67635_MOESM8_ESM.xlsx-Figure6C_right_Annotation-MyList
Genes (1490): CCNL2 NME2 SIPA1L3 GDPD1 LIFR BRINP1 ARID1A ATRN EIF4A2 FBXO42 PBRM1 DNAJC1 ZNF345 SEM1 ETFB LRRC49 MTLN MPC2 IGSF9 MTHFD2 LIPA CTNNA1 PIP4P2 ACAD8 PLD5 NAP1L4 HMGCS1 ATP5PF CELF4 RPS18 HSPB1 AFAP1 B3GALT1 ARGLU1 EIF3G RPL17 PHPT1 ACAT1 KIF3C ARPP21 ABL1 PLPPR2 CTNND1 STARD10 CREBBP GMDS CSTPP1 DUS2 RPL11 CTSD ADA2 PLPPR3 ADNP CENPV SPTSSB MTSS1 SAT2 MAP4K4 TSPAN5 CASTOR2 P4HA3 SMIM30 SCN7A TMTC3 RPS15A TET1 TFDP2 MYO16 TIPARP C1orf159 PLCL1 MAF EEPD1 BTBD17 MYO1B TM4SF4 TEX22 CDK5RAP2 DUSP16 JAKMIP2 CRYZL1 EVL HGD LPAR2 KRT18 WDFY3 MT-ND4L PDE7A UQCRFS1 TUBB3 PSMD8 FRMD5 SPINK1 UBE2K CYB5B YEATS2 APC FBXO11 SLITRK2 SCAND1 KIAA0930 TWF2 RGL1 TRO ATE1 TASOR2 CREB3 PGAP6 NAXE APOE PRODH2 FKBP4 DIP2C CPT2 BTG3 FGF19 RPS3 RPL27 SYT5 PDE3B FTL ZNF43 SELENOW PLEKHG4B ALKBH7 RPS5 ABR ADGRG4 RPLP2 VWA3A RBP1 SNCG SYNPR TBC1D4 FJX1 MLLT6 GPC6 RAB39A AQP3 SCG5 AASDH HSD17B14 ASIC2 CCND2 VPS28 OSBPL11 NELFA EIF4EBP1 CAT ARL6IP4 BLOC1S1 SDF2L1 SLC14A2 RASSF6 CDC27 KLHL29 CALD1 ROCK1 HADH SRM RPL7A MPP2 OAZ1 GALT LANCL1 PALM CAP2 VCAN NLGN4X SEC31A FGD4 NXPH1 TUBB RPS19 IFI27L2 COX7C SLC6A6 LRRTM3 HINT1 H2BC21 SCGN DNM1L MSI2 NTS KDELR1 ATAD5 TIMP2 SLC25A38 IFT81 SSR4 SIM1 CAMK2D CRISPLD1 CDK13 ZEB1 SRSF12 MRPS24 PLCB4 DPP4 ESD MARCKSL1 MEIS1 FUBP3 PRADC1 RIMS2 CLASP1 DENND4C MRPL12 C1QL1 FIS1 RBM23 CLN8 FAXDC2 COX7A2L CHD7 CISD1 MAP2 NDUFA11 SMIM29 ORAI3 HYI ENDOD1 H2AJ RGS12 AMBRA1 EXT1 PRDX6 SLC25A1 CYP3A5 RPS4X TMTC1 ARL2 KLHL14 SPNS1 SOD1 CAMSAP1 MLXIP MESP1 SWT1 RAN ARHGAP21 SUB1 NSD3 CPSF4 AIF1 AK9 SLC25A33 NMNAT2 TULP4 RPL13 PFN2 TLCD1 TMED3 RHOBTB1 RPL37 OXA1L LPP PDE10A TMEM141 SMARCC1 RGS3 KCNIP1 RHOA ROBO2 COX6A1 JPH3 FSCN1 NSD1 EPHB2 TRIM71 LMX1B PCDH11X PAK1 C8G TSHR RPS27A RPS12 ACVR2B SLC25A6 BEX2 ERG28 SEL1L DIXDC1 CSTF3 PLPP3 HMGN2 DUSP8 H2AC6 MMUT APOA2 KIF9 COX6B1 PARVB PCDHB16 OTULINL JUNB CMIP PFDN5 DNM1 ATAD1 NPC2 SANBR SERPINI1 TRIM35 EEF1D JUN PBX1 ECI1 RPL41 TBL1X PGM2L1 CAMK2G KLC1 RPL29 CTSZ ZNF609 KIF27 UBE4B AP1AR CDKN1A EDNRA DACH2 ST3GAL2 NDUFA7 PSPC1 REEP5 PDE3A SMARCA2 MTF2 VASH1 CASR AIG1 CCDC50 ATP5MG SRPK1 TRRAP NR6A1 WLS PHYH RPL26 FBXO32 ACO1 ANXA4 RPS28 SLC25A5 TGFBR3L KLHL25 COX17 UQCRB ZNF737 SH3BGRL3 CTXN1 SMIM35 AAK1 RPS13 TLE2 FHIP2A PGAP1 PIK3CA FNBP1L ANKRD26 EMC10 PPM1E CSTB BOC PAK6 FN1 RPS23 ZNF124 DAB2IP PRKAG2 DNAJB5 PHLDB2 DYNC1H1 FBXO16 S100A11 SHANK2 CBR4 KDM4B TENM2 NDUFB11 SRRM4 CYP51A1 BCAS3 NDUFB6 CCM2 C1D IER3IP1 HAUS6 PPP1R17 TXNDC12 DPYSL5 MEGF9 GLP1R MCU NLGN4Y TMEM97 CTBP2 FKBP1B HFM1 PHLDA1 MCRIP2 PPM1L APRT TGFB2 TAFA2 MIF RPL19 RPL18 KANSL1 IQCK FAM222B ATP5ME SCPEP1 DYNC2I1 STC1 TBC1D9 DYNLL1 GAREM2 ABCC4 DTNA TRPC7 PLXNC1 LSAMP DNAJC3 TRIM13 ZSCAN1 TMEM132D ZNF431 DPYD PTPRS FZD3 HSPA13 CORO1B ADH6 BMPR2 TRAM1 CHD4 SYNJ2 LDLR USP33 THSD4 ZMIZ1 LSS ZNHIT1 KDELR2 PTHLH NUP205 GCA ZFR JPT1 USP54 YIF1A PTBP2 YWHAH NAV2 DHX57 ZNF37A SIDT2 DDHD2 TLCD3B RPL30 RPS2 CDH4 P4HB DST ARID2 FADS2 CERK NENF JARID2 C12orf57 SEMA6A PTPRN NSA2 INA PRDM16 NUDT14 POLR2B TMEM67 FMN2 ERBB4 DHRS2 SEC61G SGCD CD68 HSD17B7 RPL13A PDS5A RPL34 PUM1 NREP SBF2 MDGA1 MPC1 PLPPR4 TSPAN7 ARF5 INHBA FDPS CEP78 EEF2K RPS8 COMMD8 NME3 IFI30 ZBTB16 C19orf44 TPP1 CLASP2 FXYD2 POLR3A SPAG6 TM7SF2 UBR2 TTBK1 TMEM208 ABHD13 NAAA MSMO1 ULK1 WIPI1 RPL24 ZNF785 LUC7L3 SELENOS RNF215 CD63 APBA2 DGKI SGMS2 DBN1 ANGPT2 RAB27A MAK GTF3C6 CRYL1 UQCC3 ELOVL5 MTA1 VHL COL5A2 AMBP PPP1R12A ZNF738 RACK1 PRICKLE2 TOP6BL CUX1 TMEM190 CD320 DGLUCY DRC2 EPHA5 TBC1D24 FOXP1 SPCS1 RPL15 DRC9 PSAP RASA3 BAIAP2 XKR4 STUM CHGB CENATAC TRHDE CPE PAPPA2 ATP5F1B CFAP44 TIMM13 SPTY2D1 RPL5 VIL1 ARPC1B SERP1 LAMA1 TMED5 TXLNA GPS2 ZNF518B LTAP1 CKB RRM2 MYO1E RASSF5 SIN3B HSPE1 ASPH FBXW5 RPL10A INS GNG2 CRACD WAC SNU13 IGF2 NFATC2 CORO2B ZNF773 LAMP1 APOB EFHC1 ARPC5L CCDC88A ZNF195 NHERF1 MROH8 ST18 KRT10 POLK MCTP2 WDR86 CD99 TOX ANKRD11 ZNF780B ZNF618 CNKSR3 MLLT1 SHF ZBTB7C SERF2 ZNF385D DOCK7 HOMER3 GALNT17 PKIA FAM227A ATP6V0B LZTFL1 KCTD14 CHMP2A ENTREP2 POMP SAT1 MYEF2 FOS H1-4 ATP5MC3 ANKIB1 TMEM59 RPL36 CARMIL1 EIF3L ERGIC3 EIF1 TTR ZNF638 KIAA2012 IKBKE TMBIM6 NDUFB8 SLC19A1 POLD4 ERC2 B4GALNT4 SEMA5A MTSS2 CCDC138 PALM2AKAP2 SST BMERB1 MLLT11 NMRAL1 GPBAR1 FAHD1 C18orf32 PRKX PSMC5 LRIG2 UNC5A CKS1B HCN1 PDE9A B3GAT3 ADARB2 ZNF280C NPY1R CSNK1E SWI5 MBD5 ZC3HC1 HEPACAM2 KDM2B CCDC136 NCAM1 ALG3 DENND2B PROC SLC16A12 RNF145 UQCRQ SEPTIN6 SYPL1 CLTB MT-ND5 PNISR ADGRB3 ATP6V1F WSB1 MTCL2 FKTN PIGP STK33 FBXL15 ACTG1 TTC28 GALNT3 SGK2 MYSM1 MPPED2 ACTN4 NAV1 DHCR24 SDHC MYO9A GTF2I KLHL23 ABCG1 NDUFA13 EEF1A1 NDUFC1 EIF4G3 ZGRF1 GPR173 PRDX5 SHPRH PCBP4 SULF2 CD200 CTNND2 RBMS1 BRSK2 PPIA RHOH PPP4R1 CPNE1 RPL8 WDFY2 HIPK2 ATCAY NSD2 CPT1A ADI1 RPL6 TBCA XBP1 KIFAP3 RIMBP2 TMSB15A PRR13 ATP5F1D NAPA VAMP8 TRAPPC5 MDK NETO1 TMEM232 IGF2BP2 CAPRIN1 NDUFS7 PDE5A KCNJ6 ZNF660 AGTPBP1 H2AC25 NALF1 AKT3 CHODL ROMO1 ELAVL2 RABGGTB VEGFB DCLK1 MT-CO3 KIF5C FGD6 SPICE1 SC5D MT1E KIF5A KIF3A DDX5 TMEFF1 RPL12 FAM194C SMPD3 AUTS2 AGPAT4 TNRC18 MRPL17 NDUFB2 CPSF6 NDRG4 BLVRB TENM4 HECTD4 SDK2 TXNDC17 CMC4 SCG2 SOX4 ZNF496 RAB3IP FKBP10 RPS4Y1 OPHN1 VPS8 HNRNPLL QPRT BNIP3 AEBP1 RPS27 CKAP5 RAMP1 SEC14L5 DMD EYS ITGA1 CACNG7 TCEAL7 MAB21L4 RPL3 DENND5A BRI3 DSTN LCOR TMEM222 SOX11 BRSK1 TUBB2B TMSB4X CDR2L STMN4 SNRPD2 GPR137C GARRE1 USP19 TRIM2 FIGNL2 ATG3 SF3B6 BTG1 RAP1B AFDN PRPF40A TSPAN2 C19orf53 NPPC DUSP4 NPM3 NDST3 NCOR1 CAMK2N1 TCEAL5 CUX2 ADAMTS10 GFRA1 JTB DDT FXYD6 CMTM3 VTN MT-ND1 NECAP2 UBE3C CDHR3 DCC DENND4A PLEKHF2 RPS3A PCED1B RPS6 CLU MEIS3 NOL4 CSGALNACT1 FASN NXPE1 IL3RA NISCH SMIM1 CHGA ANKRD36C SLC7A2 TMEM125 NEU1 GTF2H5 ATP2B4 MACO1 SEC11C ADAMTSL3 RNF167 ATP11A ZNF438 CLTC CYSTM1 RYR2 DUOX1 COMMD6 PON2 DCP1A RBM19 SCP2 KLHL13 ANTXR1 LUC7L DEGS1 SYNE2 PCGF5 NPC1 IGFBP3 PCSK1 RNF144A SMIM22 BEX1 CTSA ADGRL3 SMARCD2 ATP6V0D1 BANF1 MTCP1 LIMD2 KAT6A TUBA4A SYT11 TRAPPC1 LAGE3 CERS6 FLYWCH2 SOX5 APAF1 GHR TMEM256 RFC4 ZNF280D RAP1GAP2 ADAM19 ARIH1 HSPA8 MICOS13 KCNB2 SSNA1 ATL3 GFUS REC8 TCF12 ZNRF1 CNPY2 PPP1R16A FDFT1 ETV5 SIVA1 ASXL3 GRN ATP5F1E BCL2L14 TEAD1 FAM135B NACC1 SPATA17 PCYT2 MRTFA RPL39 TCF7L1 SNAPC3 RFX3 ITM2A SEZ6 IGFBP2 RFX7 SLC4A8 GNG3 IDH1 ARPC3 ZNF593 CUTA CYFIP1 GAPDH NR1D2 SRPRB NBEA AMZ1 HMGCR SMDT1 GCH1 RPS19BP1 GABARAP UQCR11 STK39 KIF13A TPT1 KDM1A MAPT MT-ND2 ZNF586 CEP164 DNAJC7 GPBP1 BAALC GPSM1 USP22 MT1X SULT4A1 TMEM220 MT2A PLS3 MT-CO2 SLC35E4 FNIP2 SCD MSI1 ZNF449 PCSK1N SNX3 LRP12 HLA-A SPOCK3 KCNH7 ARID1B SPSB4 MACF1 KMT2C RNASEK ACAT2 PHLDB1 RALGAPA2 NOVA2 XYLT1 F10 RPL14 ASTN2 PLEKHA8 TAF10 MT-ND4 MT-ATP6 MPZL3 HSPD1 GAL RND3 FCGRT SYNE1 APPL2 TUB SNTG1 ARC LDLRAD3 PTPRG ITGB8 CISD3 GPR161 REM2 SLC29A1 DLGAP2 INSIG1 RPLP0 GMPPA DPM3 A1BG USP34 MVD CST3 PCSK2 EFCAB6 PLEKHO1 LYRM2 IP6K1 LPAR1 KCND3 PCDH9 PLP2 TNRC6B GC COX8A RCN1 CHPF KMT2A FMNL2 CTNNA3 CBX6 GLMP CECR2 UGGT2 PHF14 CRLF3 DNAAF4 DAPK1 ATRAID SINHCAF ADPRHL1 HNRNPUL1 MT1H ZC4H2 NXN TRPS1 FARP1 MT-CYB IL7 TMEM255B EYA4 GLRX2 CSMD3 RASGEF1B CBX1 SLC35F3 GDAP1 GPC2 HYDIN IL17RD IAPP SELENOM SEC14L1 GREB1 SMARCD1 EPHA6 EPPK1 EDF1 PXDN SLC6A16 GABBR2 CELF5 YPEL1 FGF14 POLR2J3 AKAP9 SGPL1 PDK3 SGIP1 LARGE1 NCS1 NDUFS8 IFI6 ANO4 KIDINS220 RERE ATXN1 EEF2 ATG16L2 COX5B MVK TASP1 SYT16 CACNA1A TCEAL8 HIGD1A TOLLIP PPP1R1C RPS9 RPL32 N4BP2 GAST DCXR RPL9 MMRN2 WDR19 RABAC1 SNF8 C7 COMTD1 RPL21 NFASC MAGOHB KMT2E GOLT1A GPX4 PAK3 TTC19 ATP5MC1 GULP1 FAM171A1 SPON1 IDI1 MGST2 RPL28 EPCIP RNF38 SLC2A13 PTPRN2 INTS8 GIPC1 DCHS1 SPDYE5 PRAG1 IGF2BP1 FAU CCNY KCNN3 NR2C1 PCGF3 PPP2R1A ADAMTS9 PLEKHG5 PRTG BDH1 FGFR2 RAB13 OSER1 TTC7B RPS14 MACROH2A2 RPL7 FOXA2 SESN3 LAMTOR1 MEGF11 PDE1C PHIP IGF1R CHCHD10 APEH PHAX TXNIP MRPL23 SH2D3C RASGRF2 CIB1 FFAR2 MAML3 GCG ZNF714 SAXO6 RGS7 NBAS TBC1D17 ADGRA3 TMCC1 IFT122 TMLHE TTC39A KIAA1549 RPSA FTH1 SMYD3 STON2 ATP5MC2 CHST11 CD59 PCMTD1 RPS26 COX4I1 TCAF1 ACTB MT1G RPL23A TMEM205 RPL27A RPL10 ATP6AP1 ELAVL3 APP WSB2 KIAA1217 RPS29 GPATCH8 GLTPD2 KALRN PCDH11Y ERP29 EIF3I TMSB15B APOC3 DNAAF9 DENND2A LAMTOR2 SIPA1L1 CEBPB ZNF669 SLC25A39 B2M FRMPD4 BCORL1 LYSET CLMP C6orf141 LGALS3BP SQLE PNKD POU2F1 ZNF536 BORCS5 IL1RAPL1 PDZK1 KATNB1 ELOB ATP11C HDAC4 TLK2 EGFR NTM C1orf122 TERF1 ENAH SYNE4 FUT9 TMEM196 CTPS1 PLPP5 RNF7 SUSD4 UBA52 SEC61B FUT8 CMTM8 NFIC EBP ZFAND2A CEP170 HNRNPU CREB5 EBF4 RPS16 TNFSF10 ANKRD6 DOCK11 RPL35 ARID4B G0S2 CRMP1 ZFP30 RPL22 ISOC2 STARD4 ASAH1 MT-ND3 CRISPLD2 WIPF3 RPL18A MT1F PTPN12 SGPP2 EEF1G ARMC2 TEP1 BCAM PARK7 ZNF782 FAR2 WDR25 CTSL DCX PRPF39 CLDN6 SPOCK2 DPYSL3 TOMM7 LAMTOR4 APC2 GUK1 COXFA4 WDR59 FSIP2 ATP6V0E1 RPS10 MXI1 CCDC60 TIA1 SUSD1 TIAM2 KCTD1 RFC3 KRTCAP2 ABCC6 ASS1 ALDH1A1 RPS11 BCAR3 NPAS3 GAP43 GPX3 ENO4 LSM14A EEF1B2 TRPC1 COPS9 REV3L KIRREL3 FSTL5 IGSF10 TTLL1 KCNH1 POLR2G AMMECR1L MECOM NHERF2 DAB1 DHCR7 DRICH1 ANKS1B TMEM238 CBFA2T2 CD164 SKOR2 TRIO SLC17A8 RGMA TMEM258 HPN SLC24A3 MRPL41 FAM234A KIF1B TSTD1 EXOC6B CHMP3 ZNF19 ZNF544 GSTM3 PPP2R5B DPP7 TUT4 MT-CO1 MICAL3 VIM KIF6 PHLPP1 KIF19 ENTPD4 ATRX TUBA1A STMN1 MEX3A SETBP1 TIMP1 KCNMB2 RPS15 STOX1 ERICH5 MAP1B FSD1L DISC1 GRAMD1B ENPP5 ANKUB1 KDM5B RPL4 XRN2 ACTR1B NDUFB7 GCHFR TACC2 TRERF1 SLC30A1 TNKS2 MIA2 KLHDC9 SAMD14 TAOK1 MZT2B UBB BPTF BEX3 RPL36AL PPFIBP1 PLIN3 SERPINA1 TRIM36 ABAT PPP4R2 GLYATL2 PDK4 SNX4 MUC12 PDS5B PRKAR1A POU2F2 KIAA1549L RC3H1 CFAP210 DOC2B ADRA2A MPG TOP2B COA3 CAMTA1 CD81 TBL1Y CCDC127 CAST UNC13B CEP97 DDIT3 RPS24 RPLP1 B4GALNT3 NDUFAF3 CACNB2 SHOC1 SIPA1L2

Column: 41467_2025_67635_MOESM8_ESM.xlsx-Figure6C_right_Annotation-Gene_Symbol
Genes (1491): SLC19A1 PRR13 SMPD3 DCC CNPY2 GLP1R IDI1 NR1D2 KLHL29 PPP1R16A MLLT1 JARID2 UQCRFS1 F10 PPP2R5B CYFIP1 RPL14 ASXL3 CAST RPL7A WLS ALG3 NDUFS8 SSNA1 TMTC1 RNF167 VCAN SCAND1 RPL4 HSD17B7 ELOB PSPC1 IFT122 TTC39A GCH1 DDT STUM TNFSF10 GPC2 POLK SPTY2D1 ARC ZNF609 C19orf44 ZNF782 ZNF737 TRPC1 LRRC49 SIDT2 SH2D3C TSPAN5 GABARAP FTL MYEF2 ATP6V0E1 GHR NMNAT2 APP ERG28 ZNF544 RCN1 OPHN1 MEX3A TMTC3 GLYATL2 ZBTB7C SCG5 CERS6 DRC2 RPS23 FAM222B DIP2C NXPH1 FAM234A RBMS1 FCGRT TEAD1 GAPDH GTF2I PGM2L1 UBE4B SEMA6A PHLDA1 MGST2 PHF14 RPS29 RASSF5 NELFA B4GALNT4 TRAPPC5 KDM1A PPM1L ARIH1 EVL ITGB8 GPX3 VEGFB CPSF4 ATG16L2 CD81 IAPP FARP1 SLC35F3 JUN COX5B ZNF714 CLTC KCNH7 LGALS3BP CKB AP1AR MZT2B QPRT RIMS2 STK33 RGMA CACNA1A WIPF3 CHMP3 RPSA TET1 RPL3 PHYH B3GAT3 COX17 SF3B6 CDK5RAP2 DGKI SEC11C DHCR7 KIF19 FMNL2 INTS8 SMIM30 KIF3A TAFA2 DHCR24 WSB2 CYSTM1 TMEM256 ADH6 VTN NHERF1 RAB13 ADI1 FBXO42 WDFY3 SEM1 SYT16 EXT1 PTPRN2 SNX4 RPS8 TUBB2B MT1E RPS26 PDE3A MT-ND3 TAOK1 ROCK1 HMGCS1 SIPA1L1 IL17RD RFC3 RPS11 LYRM2 ZNF438 MAP2 ZNF19 JPH3 PDS5B TTR TTC28 GPR173 SGPL1 TTC19 EGFR GTF3C6 PHPT1 DPYSL5 RPS18 FKBP1B RPS9 AGPAT4 DNAAF9 DST FRMPD4 ZNF345 NISCH HEPACAM2 RPL22 NSD3 MBD5 PARVB SLC30A1 EIF3L NDUFS7 ASTN2 PDE3B NUP205 UBE2K PHLPP1 KLHL14 GARRE1 SPOCK3 DDX5 POU2F1 MYO1E TMSB15A CPT2 EEF1G SEMA5A RPL8 TASOR2 RPS3 ULK1 RASGEF1B ERGIC3 EMC10 BNIP3 FNBP1L MYO1B TNRC6B BCAM SELENOW UQCR11 TMEM255B CBX6 COX6A1 PDE10A DUSP8 JUNB PLPPR4 SPAG6 ANKRD6 CHST11 TM7SF2 FHIP2A UGGT2 ACO1 GPR161 MVK COMMD8 SST ADAMTS9 TLE2 PLPPR3 NEU1 S100A11 HGD SLC7A2 BAALC FKTN MLLT6 COMMD6 VAMP8 ABCC6 EEPD1 PRTG KCNIP1 ADAMTSL3 B4GALNT3 FGF14 SYNPR C6orf141 DHRS2 ARID4B WDFY2 MIA2 CCDC136 PBX1 CEP170 NDUFA7 RAP1B C19orf53 ASPH RPL27 MT-ND4L RNF38 SQLE DENND2A LPAR2 VWA3A ACAD8 SIPA1L2 WDR59 ATP6V0D1 FDFT1 DEGS1 ABCG1 KMT2C DAB1 ZNF280D XYLT1 FNIP2 RAP1GAP2 MT-CO2 TLCD1 GLMP PLCB4 XKR4 VPS28 NALF1 HYDIN EFCAB6 PRPF39 COX4I1 APC2 RGS12 CCNY RPL12 KIAA0930 SLITRK2 RHOH HSPE1 CCDC127 PROC RPL41 AKT3 TWF2 NXPE1 CCDC88A VPS8 ARID2 KDELR2 ATP6AP1 SHANK2 PRADC1 CCDC138 CYB5B LTAP1 SLC17A8 MTCP1 RGS7 DNAAF4 AMZ1 DAPK1 TMEM125 TLK2 TGFB2 ENPP5 UBB PLEKHA8 GMDS PDE5A MPPED2 FAM171A1 TMBIM6 NXN KIF9 TCEAL7 STMN1 SNCG EPCIP CRMP1 EPHA5 A1BG AIF1 ARPC3 RPS4X RPLP1 GMPPA TCF12 NFASC TXNIP CSTPP1 TMCC1 LZTFL1 SAT2 PLEKHG4B CLN8 ZNF37A DPP7 NSD1 TMEM59 BCAR3 NCOR1 UBE3C BCL2L14 PFDN5 OAZ1 MACO1 RNF145 IP6K1 AUTS2 CPT1A ERP29 PLEKHF2 CCDC60 TMEM238 CD63 MT1X ST18 TRAM1 PDE7A KIF3C GNG3 CISD1 CD59 DSTN MT2A ETV5 RPS10 BMERB1 HIGD1A CFAP210 HADH FN1 NTS SAXO6 APOB KIF5C ADAM19 CAP2 PHLDB2 RPL6 MSI2 NME2 MTHFD2 AFDN CDHR3 DNAJC7 USP19 PCYT2 ARMC2 WIPI1 ACAT1 MDGA1 KMT2A EXOC6B RPL9 ATRX MAPT FFAR2 SCGN IKBKE PLEKHG5 PAK6 MESP1 TRIM71 TNRC18 SMYD3 IGF2 DRICH1 TMED5 SMIM1 RPL19 PRAG1 SLC25A6 TAF10 CDR2L TCEAL8 AASDH ZC3HC1 ATP5MC2 NDUFA11 STK39 CD320 SH3BGRL3 SLC2A13 CTNND2 NME3 TMEM258 ATP2B4 PTBP2 C12orf57 ZNF638 ATXN1 MROH8 SPATA17 GPSM1 EEF1D ZNF43 RPL15 SIM1 ATP5F1D OTULINL SUSD4 CYP3A5 CHODL RAB39A ITM2A BMPR2 CTSD TERF1 COX8A COA3 SDF2L1 ARPC5L LUC7L REEP5 HDAC4 GAP43 EPPK1 TSPAN2 ADGRL3 SYNE1 ANKRD36C CUX1 PXDN PCDH9 NAPA ACVR2B VIM SLC29A1 SGK2 SPINK1 SWT1 MEGF11 CTSA TRIO NUDT14 PCSK2 RPS24 IGF2BP2 DNM1L CBFA2T2 PAK1 INHBA CMIP TMEM222 RPL13 HMGN2 NFATC2 BRSK2 SEL1L HMGCR CRACD ZNF385D BTBD17 ZSCAN1 ANXA4 GCHFR CCND2 RACK1 CRISPLD1 SC5D CLASP1 KLC1 ATE1 PRKAR1A ROBO2 RPL37 TEX22 SYT11 KIF6 NDUFB8 TBL1X IDH1 SESN3 FKBP10 PLPP3 TMEM220 GTF2H5 RABGGTB ZNF124 MAP1B FIGNL2 RPS28 BRINP1 ATP6V1F KMT2E SGIP1 ZNF586 MT1H PLXNC1 PNKD TCEAL5 ATAD1 TXNDC12 ALKBH7 FOS PALM2AKAP2 SYT5 RBP1 TMEM67 ELAVL2 SMIM22 ZMIZ1 PON2 ZBTB16 RPL10A P4HA3 LMX1B CUTA USP54 MECOM PHLDB1 HSPD1 ENAH KIAA1549L MYO9A CSNK1E CELF5 LAMTOR2 TMEM132D IER3IP1 GREB1 SRPRB PPP1R17 DISC1 ZEB1 SERPINA1 FGD4 DCXR ELOVL5 CORO1B CAMSAP1 SPOCK2 BRI3 ABCC4 LIFR FOXA2 RPL32 PIK3CA ALDH1A1 GPBP1 RNF215 CECR2 MCRIP2 LDLR CREB5 DNAJC3 PLP2 AMBRA1 IQCK RPS5 ATP11C TSPAN7 SELENOM ZNF773 MAF ZNF280C TUBB3 INA ARL6IP4 ARPP21 ZNF669 AAK1 ABR ARF5 B2M PCDHB16 EIF3G GALNT17 MMRN2 SCD SERP1 TRHDE SGMS2 CHGA GDPD1 ERICH5 RNF7 KIAA1549 SNU13 TPT1 RPL36 RPS27A MEIS1 CTSZ DPP4 APPL2 CKS1B HSPB1 CSMD3 PDE1C GLTPD2 GALNT3 CLASP2 CRYL1 BCORL1 MICAL3 HLA-A MACF1 LAMA1 ARHGAP21 FZD3 WDR25 ORAI3 ACTR1B PLIN3 ATAD5 PCGF5 MAP4K4 ZNF593 EYA4 PTPN12 LAMTOR1 TOX COL5A2 RPS13 DDHD2 FMN2 FBXL15 TRIM2 DYNC2I1 NDRG4 ANKRD11 MRPL41 CPE TMED3 DIXDC1 DCLK1 MLXIP MEGF9 MT-ND5 OXA1L PSMC5 CAMTA1 SNF8 TMSB15B ENTREP2 TNKS2 STC1 TCF7L1 SOD1 PPIA PIGP ETFB CAT MPC1 AEBP1 XRN2 PGAP1 FAM227A TIMP1 LPAR1 LRP12 WSB1 HFM1 SLC35E4 GDAP1 PPP4R2 ANKIB1 RC3H1 KALRN ROMO1 TENM2 PDZK1 RPL21 CNKSR3 TTBK1 MICOS13 PCSK1N FAR2 SOX4 PPM1E DRC9 CTSL SLC25A38 RPS6 TFDP2 PCDH11X PARK7 RPL10 NDUFB7 GRN REC8 TTC7B BRSK1 KIF5A SPON1 PAK3 PDS5A SUB1 ITGA1 RHOBTB1 KIRREL3 SLC4A8 HNRNPUL1 USP34 HOMER3 ZNRF1 GALT CREB3 ANKUB1 SYPL1 POU2F2 EBF4 CDK13 DPM3 ZNF738 PRKAG2 MRPS24 EPHA6 NSD2 SLC25A5 ATP5F1B H1-4 NBAS NLGN4Y MRPL23 JAKMIP2 SHF LSAMP CEP97 LIPA EFHC1 TUBB ASS1 FJX1 DDIT3 CORO2B CD200 RPL11 TSTD1 KIAA2012 APC CTNNA3 ACAT2 CRISPLD2 APEH ATP5MG MAML3 BAIAP2 GPC6 RALGAPA2 PPP1R1C RPL29 MSMO1 AQP3 RABAC1 KCNN3 SRPK1 C7 NBEA H2AJ TEP1 CSTF3 MT1F GLRX2 CMTM8 NFIC BTG1 RND3 NMRAL1 PLD5 EPHB2 TM4SF4 MVD SLC6A6 MPZL3 USP33 BORCS5 ISOC2 ASAH1 ZFAND2A EEF1B2 CELF4 STARD10 TRAPPC1 TOP2B AK9 NCS1 CHMP2A NREP SAT1 FDPS NDST3 RPL26 TRRAP HAUS6 DNAJB5 PLS3 ATP5MC1 IGSF10 TIA1 ABHD13 VIL1 DCP1A UQCRB ARGLU1 ATP11A EIF4G3 PDK3 IGSF9 ANKRD26 TCAF1 BEX3 MRPL12 TSHR COX7C ERC2 GFRA1 LANCL1 CBX1 CACNG7 TRPC7 CD99 COX6B1 RPS12 SGPP2 CENATAC MAK C8G SLC25A39 RPL24 MYO16 RASSF6 TIMP2 NR6A1 DENND5A CHGB RPS15 RNASEK PRODH2 RPLP0 TIAM2 CAPRIN1 CDKN1A LAMTOR4 SPICE1 FBXO16 CTBP2 NDUFB11 DCHS1 PKIA RFC4 NHERF2 SEC14L5 CMTM3 MT-ND4 MTSS1 SLC25A33 FTH1 SMDT1 NPPC KCTD1 TMEM205 B3GALT1 ATP5MC3 FAM194C ZNF518B CST3 LPP ZNF785 PCMTD1 ANO4 CASR TIMM13 ADGRA3 MAB21L4 KCNH1 KRT10 CLMP AGTPBP1 MDK ADA2 PRKX YIF1A PLEKHO1 GAREM2 MT-ND2 MSI1 STON2 PTHLH OSBPL11 SRRM4 P4HB SWI5 EIF4A2 PALM CEP78 PCDH11Y ENO4 EYS MTA1 UBA52 MTF2 ANGPT2 KDELR1 LARGE1 PCED1B NLGN4X NACC1 MACROH2A2 POLR2J3 RPS4Y1 TMEM141 APRT TIPARP NAV1 C1QL1 RPL28 MCU DUOX1 PCSK1 MUC12 FGFR2 RPL17 SNTG1 RAB27A TMLHE CAMK2G SYNE2 RPL30 RPL5 ENTPD4 DPYD INSIG1 COX7A2L CLTB SNRPD2 IFI30 LAMP1 ZNF431 RBM19 CRYZL1 USP22 IGF1R DTNA THSD4 SEZ6 CTNND1 GPS2 SEC31A KATNB1 CASTOR2 KIF27 NECAP2 ANTXR1 DAB2IP SMIM35 APOC3 ZNF195 DHX57 EIF4EBP1 IGF2BP1 C18orf32 EDF1 PRDX6 ZNF536 RPL23A MCTP2 BEX1 SKOR2 SANBR MT-ATP6 NDUFA13 DACH2 BLVRB H2BC21 NDUFB6 LAGE3 ST3GAL2 TRO ATP5PF SCG2 CPSF6 DCX PPP2R1A BLOC1S1 MPG HIPK2 MMUT MRPL17 CERK SEC61G LSS PFN2 SYNJ2 CYP51A1 TBC1D24 TXLNA PBRM1 KCNJ6 DUSP16 XBP1 PDE9A DOCK11 SMARCD2 NR2C1 PRDM16 FSIP2 CTXN1 KIFAP3 CMC4 COXFA4 GIPC1 SERPINI1 TMEM196 CLU RGS3 PRICKLE2 SEC14L1 FUT9 APOA2 GAST FKBP4 SLC16A12 GCG SPNS1 FRMD5 RPS3A RPL39 EEF2 EEF2K CSTB LIMD2 SULF2 CALD1 GUK1 KLHL25 H2AC25 SLC25A1 CENPV HYI PTPRS RPL13A MPC2 CHCHD10 WAC KLHL13 RASA3 KANSL1 GCA FBXO11 BDH1 TRIM13 FBXW5 ATG3 POLD4 TPP1 RGL1 REV3L FXYD6 DUSP4 CFAP44 SULT4A1 ARID1A KCNB2 NDUFC1 REM2 SEPTIN6 YPEL1 ABAT ARID1B MYSM1 SMIM29 CCNL2 PTPRN STARD4 SIPA1L3 FGD6 APBA2 C1orf159 GAL ESD SPSB4 SELENOS ADPRHL1 SBF2 NPY1R RAN TXNDC17 BCAS3 RPL36AL EBP CLDN6 RPL18 DLGAP2 G0S2 KDM2B FOXP1 LRRTM3 DOC2B TUBA4A DYNC1H1 KDM5B PPFIBP1 ERBB4 RRM2 FBXO32 POMP TOMM7 ZFR HINT1 DPYSL3 TMEM208 PAPPA2 KRT18 MT-CO3 SGCD ACTB KLHDC9 HSPA8 NCAM1 STMN4 TMEM97 NDUFB2 BTG3 LUC7L3 NTM TMSB4X GRAMD1B CEBPB CSGALNACT1 ACTN4 FUT8 FUBP3 KCTD14 RIMBP2 RPS27 ADARB2 SLC14A2 TOLLIP FXYD2 HSPA13 TMEM232 SPCS1 ATL3 SINHCAF IL7 NOL4 SCPEP1 GABBR2 BEX2 WDR86 IL1RAPL1 ATP6V0B CDC27 COPS9 PSAP RPS14 LYSET HNRNPLL SNAPC3 ADNP ASIC2 FAU POLR2G ZGRF1 NSA2 RPS2 ARL2 GULP1 JTB GC SAMD14 SLC24A3 CD68 CISD3 H2AC6 PSMD8 FSTL5 ZNF780B ADAMTS10 PCBP4 ADGRB3 CTPS1 MTLN HNRNPU CD164 FLYWCH2 RBM23 DOCK7 CDH4 IFT81 APAF1 CUX2 ZC4H2 RERE LCOR CTNNA1 FASN ARPC1B GPX4 RPL34 TBL1Y ECI1 IFI6 PNISR NAV2 OSER1 MEIS3 SETBP1 TULP4 SHPRH RHOA IFI27L2 FAM135B DNAJC1 FGF19 DENND2B RASGRF2 SPDYE5 HECTD4 MAGOHB TBC1D17 MT-CO1 BOC TASP1 GSTM3 AFAP1 HCN1 ATP5ME RFX3 MT-ND1 TENM4 EDNRA UQCC3 TUB IGFBP2 GNG2 MPP2 PTPRG CCDC50 CHPF FADS2 RAB3IP TLCD3B C1orf122 RPS19 GPR137C ABL1 KCNMB2 ANKS1B ENDOD1 MIF CEP164 NETO1 KDM4B DUS2 UNC13B PCGF3 LSM14A PRPF40A PDK4 PGAP6 SUSD1 INS TTLL1 TRPS1 VASH1 DENND4A CIB1 MRTFA IL3RA CAMK2N1 SPTSSB CPNE1 TMEM190 NPC1 JPT1 AIG1 SDHC SIN3B CRLF3 CCM2 CBR4 SCN7A CARMIL1 TUT4 SOX5 RPS19BP1 TRERF1 STOX1 FIS1 ZNF449 RPLP2 KLHL23 RNF144A SRM SNX3 SRSF12 MLLT11 GPBAR1 CACNB2 RAMP1 KAT6A POLR2B NOVA2 DNM1 SCP2 NENF BPTF SHOC1 MXI1 TRIM36 KIDINS220 UQCRQ NAAA GFUS AMBP WDR19 AKAP9 TBC1D4 LRIG2 TGFBR3L LDLRAD3 MPHOSPH6 PLPP5 POLR3A ZNF618 AMMECR1L RPL27A DGLUCY NPAS3 SERF2 UNC5A PLPPR2 ATP5F1E APOE DENND4C GPATCH8 KIF1B SSR4 TMEFF1 EIF1 TUBA1A FSD1L CKAP5 SLC6A16 SMARCA2 RYR2 RPS16 KCND3 ELAVL3 ZFP30 RPL18A NPM3 NPC2 SYNE4 IGFBP3 MTCL2 YEATS2 NDUFAF3 SIVA1 MTSS2 ADRA2A YWHAH SDK2 EEF1A1 FAXDC2 TOP6BL MARCKSL1 UBR2 RPL35 EIF3I PRDX5 FSCN1 KRTCAP2 TBCA PUM1 TRIM35 NAXE PPP4R1 PLCL1 CAMK2D CHD7 ATRN TBC1D9 COMTD1 SEC61B PPP1R12A RPS15A CHD4 DYNLL1 HPN VHL PHAX RFX7 DMD DBN1 SMARCC1 N4BP2 RPL7 ZNF660 MT1G MT-CYB ACTG1 PIP4P2 KIAA1217 GOLT1A PHIP FAHD1 KIF13A ADGRG4 SOX11 ZNF496 ATCAY TACC2 CREBBP SMARCD1 NAP1L4 BANF1 C1D HSD17B14 ZNHIT1 ATRAID
